Gene lists read by software from the paper's tables and supplementary files (Rummagene). Names were converted to human gene symbols, whatever the organism studied; row order is not kept.

Genes (79): CD44 ALCAM FCGR1A CXCR5 PRF1 GYPA CD36 CD19 ICOS IL2RB TNF ITGA2 CD27 ZNF423 TNFSF4 IL6 AICDA TNFSF18 TNFSF9 RPLP0 CD69 NRP1 KLF2 GATA3 CD24 FCGR2A IL2RA PDGFRB CSF3R IL3RA SELL SIGLEC1 CD5 TRD TNFRSF18 CD80 KLRD1 CD3E CR2 CD209 BST2 CD33 CCR7 CD34 CD79A CD4 C5AR1 GZMB KLRK1 LY75 FCER1G SPN CTLA4 TNFRSF9 CD207 CD40LG DLK1 ITGAX IL7R THY1 TRA ADGRE1 ITGAM CD40 CD1D CSF1R CD83 FOXP3 CASP3 ANPEP GAPDH PDCD1 TBX21 CD22 CD14 FCER1A CXCR6 C5AR2 BTLA
Column: DataSheet1.xlsx-File_for_heatmap-Unnamed_0; DataSheet1.xlsx-Genex_VAT_SAT-_pa-SAT_vs_VAT; DataSheet1.xlsx-Genex_SAT_obese_vs_non_obese_pa-SAT_obese_vs_SAT_non_obese; DataSheet1.xlsx-Genex_VAT_obese_vs_nonobese_-pa-VAT_obese_vs_VAT_non_obese
Caption: Click here for additional data file

Paper: PMC9629396
